Paper: PMC7752946
Source: Rummagene, which extracts columns of genes from supplementary tables. Genes are given as human symbols even where the study used another organism, and not in the table's order.

Column: fmicb-11-603131.nxml--Gene
Caption: 2−∆∆Ct method and normalized to the GAPDH gene. qPCR primer sequences are provided in **Table 2**  Primers used in qRT-PCRGAPDHReverseDOT1LALV-J EnvIFIH1IFNβSTAT1MX1
Genes (5): DOT1L GAPDH IFIH1 MX1 STAT1
